Paper: PMC4927065
Source: Rummagene, which extracts columns of genes from supplementary tables. Genes are given as human symbols even where the study used another organism, and not in the table's order.

Column: pone.0158568.s001.xlsx-Table_F_-_Metabolite-SNPs-Unnamed_9
Caption: 71 food groups based on nutrient content, food usage and taste (Table A in **S1 File**)  Supporting Information.(XLSX)  Click here for additional data file
Genes (36): ACADL, ACSM2A, ACSM5, CCDC57, CETP, COMT, CPS1, CYP2C8, CYP2C9, CYP3A5, CYP4A11, ELOVL2, FADS1, GBA3, HAO2, MARCHF8, MGAM, NAT2, NR1I3, PPM1K, RAB3GAP1, SGPP1, SLC16A9, SLC17A3, SLC1A4, SLC22A1, SLC22A4, SLC51A, SLC5A11, SLC6A13, SLC6A20, SLCO1B1, SPTLC3, SULT2A1, THEM4, ZCWPW1

Column: pone.0158568.s001.xlsx-Table_G_-_Food-SNPs-Unnamed_17
Caption: 71 food groups based on nutrient content, food usage and taste (Table A in **S1 File**)  Supporting Information.(XLSX)  Click here for additional data file
Genes (7): ACSM5, CYP2C8, MGAM, SGPP1, SLC17A3, SLC5A11, SLC6A20
